Gene lists read by software from the paper's tables and supplementary files (Rummagene). Names were converted to human gene symbols, whatever the organism studied; row order is not kept.

Genes (56): ABL1 ASXL1 ATRX BCOR BCORL1 BRAF CALR CBL CBLB CBLC CDKN2A CEBPA CSF3R CUX1 DNMT3A ETV6 EZH2 FBXW7 FLT3 GATA1 GATA2 GNAS GNB1 HRAS IDH1 IDH2 IKZF1 JAK2 JAK3 KDM6A KIT KMT2A KRAS MPL MYD88 NOTCH1 NPM1 NRAS PDGFRA PHF6 PPM1D PTEN PTPN11 RAD21 RUNX1 SETBP1 SF3B1 SMC1A SMC3 SRSF2 STAG2 TET2 TP53 U2AF1 WT1 ZRSR2
Column: media-1.xlsx-Table_S4_CHIP_and_DNAm_Genes-CHIP_Genes

Genes (7): DNMT1 DNMT3A MBD1 MBD4 TET1 TET2 TET3
Column: media-1.xlsx-Table_S4_CHIP_and_DNAm_Genes-DNAm_Genes

Genes (20): ABL1 BCOR BRAF CBLB CBLC CDKN2A CUX1 ETV6 FLT3 GATA2 IKZF1 JAK2 KIT KMT2A NOTCH1 RAD21 RUNX1 SF3B1 TET2 WT1
Column: media-1.xlsx-Table_S5_CHIPVAFlt03-Gene_Names

Paper: PMC10871368
